Paper: PMC9002106
Source: Rummagene, which extracts columns of genes from supplementary tables. Genes are given as human symbols even where the study used another organism, and not in the table's order.

Column: DataSheet1.xlsx-ST2-Unnamed_0
Caption: Click here for additional data file
Genes (233): ABCC1 ABHD12 ABI3BP ABR ACE ACER3 ADAM17 ADAMTS12 AGER AIM2 AK7 AKNA ALDH2 ALOX5 ALOX5AP AOAH APOE APP APPL2 ASH1L ATM ATRN AXL BCL6 BCR C3 C5AR1 CALCRL CAMK1D CAMK4 CASP4 CCL4 CCL5 CCR2 CD163 CD200 CD28 CD300A CD47 CD6 CD68 CD81 CD96 CDH5 CDK19 CEBPB CERS6 CFH CIITA CMKLR1 CNR2 CSF1 CSF1R CSRP3 CTNNBIP1 CTSC CTSS CX3CL1 CXCL17 CXCL2 CYBB CYLD CYSLTR1 DAGLB DDX3X DHX9 DICER1 DNASE1 DROSHA DUOXA1 EDNRA EDNRB EGFR EIF2AK1 ELF3 ENPP3 EPHA2 F3 F8 FABP4 FANCA FANCD2 FCER1G FGFR1 FN1 FPR1 FPR3 GBP5 GJA1 GPRC5B GPX4 GRN GSTP1 HAVCR2 HCK HDAC9 HGF HK1 HMGB1 HMGB2 HMOX1 HSPD1 HYAL2 ICAM1 IDO1 IGF1 IL16 IL17RA IL18 IL18R1 IL18RAP IL1R1 IL1R2 IL1RAP IL2RA IL33 IL33R IRAK2 ITGAM ITGB6 JAK2 JAM3 KIT KPNA6 LDLR LGALS9 LIPA LPCAT3 LPL LRFN5 LRRK2 LY86 LY96 LYN MAPK14 MAPKAPK2 MCPH1 MECOM METRNL MFHAS1 MGLL MS4A2 NDST1 NDUFS4 NFKB1 NFKBIA NFKBID NOTCH1 NOTCH2 NR1H3 NUPR1 OLR1 P2RX1 P2RX7 PARP4 PDCD4 PDE2A PDE5A PIK3AP1 PIK3CG PJA2 PLA2G4A PLA2G7 PLD3 PMP22 PPARA PPARD PPARG PRCP PRKCA PRKCQ PRKCZ PRKD1 PSMA1 PTAFR PTGDR PTGFR PTGIS PTGS1 PTGS2 PTPN2 PXK RARRES2 RASGRP1 RBPJ REL RELB RICTOR RORA RPS19 RPS6KA5 SCN9A SCNN1B SDC1 SERPINB9 SERPINE1 SERPINF1 SGMS1 SIRPA SLAMF1 SLC11A1 SLC7A2 SLIT2 SNAP23 SNCA SOCS3 SPN STAB1 STAP1 STAT3 STAT5A STAT5B STK39 TBC1D23 TCIRG1 TGFB1 TGM2 THBS1 THEMIS2 TIMP1 TLR1 TLR2 TLR4 TNFAIP3 TNFRSF1B TNIP1 TPSB2 TRPV4 UACA ULK4 UNC13D VPS35 ZBP1

Column: DataSheet1.xlsx-ST4-Unnamed_1
Caption: Click here for additional data file
Genes (266): ABR ADAM17 ADAMTS1 ADAMTS12 AGER AKAP8 AKAP9 ALOX5 ALOX5AP ANO6 AP2A2 AP2M1 AP3B1 APOE APP ARF6 ATM BCL6 BCR BCS1L C3 C5AR1 CALCRL CCL4 CCL5 CCR2 CD163 CD28 CD300A CD47 CD68 CD81 CDH5 CDK19 CDK5RAP2 CEBPB CEP135 CFH CIITA CNR2 CNTRL COL6A1 CSDE1 CSF1 CSF1R CSNK2B CTSC CTSS CUL2 CWC27 CX3CL1 CXCL2 CYB5R3 CYBB CYLD CYSLTR1 DDX3X DHX9 DICER1 DNAJC19 EDNRA EDNRB EGFR EIF4H ELF3 EPHA2 ERC1 ERP44 F2RL1 F8 FABP4 FANCA FANCD2 FBN1 FBN2 FBXL12 FCER1G FGFR1 FN1 FPR1 FPR3 GBP5 GGH GJA1 GLA GNB1 GNG5 GOLGA2 GOLGA7 GORASP1 GPX1 GRN GRPEL1 GSTP1 GTF2F2 HCK HDAC2 HDAC9 HECTD1 HGF HMGB1 HMGB2 HMOX1 HS2ST1 HS6ST2 HSPD1 ICAM1 IGF1 IL18 IL18R1 IL18RAP IL1R1 IL1R2 IL1RAP IL2RA IL33 IL33R IRAK2 ITGAM ITGB1 ITGB6 JAK2 JAM3 KIT LARP4B LDLR LMAN2 LPL LRRK2 LY86 LY96 LYN MAPK14 MAPKAPK2 MARK3 MCPH1 MECOM MFGE8 MGLL MIB1 MOV10 MPHOSPH10 MRPS5 MS4A2 NDST1 NEU1 NFKB1 NFKBIA NFKBID NHERF1 NINL NOTCH1 NOTCH2 NPC2 NR1H3 NUP210 NUP214 NUP62 OLR1 P2RX1 P2RX7 PABPC1 PCNT PCSK6 PIK3CG PITRM1 PJA2 PKP2 PLA2G4A PLAT PMPCA PMPCB POFUT1 PPARA PPARD PPARG PPIL3 PRCP PRKACA PRKAR2A PRKAR2B PRKCA PRKCQ PRKCZ PRKD1 PSMA1 PSMD8 PTAFR PTGDR PTGES2 PTGFR PTGIS PTGS1 PTGS2 PTPN2 RAB10 RAB14 RAB18 RAB1A RAB2A RAB5C RAB7A RAB8A RALA RASGRP1 RBPJ RBX1 RDX REL RELB RHOA RICTOR RIPK1 RNF41 RORA RPL36 RPS19 RPS6KA5 RRP9 SCCPDH SDC1 SERPINE1 SGMS1 SIRPA SLC11A1 SLC27A2 SLC44A2 SLIT2 SLU7 SNAP23 SNCA SOCS3 SRP19 SRP54 SRP72 STAP1 STAT3 STAT5A STAT5B STC2 STK39 STOM TBK1 TCF12 TGFB1 TGM2 THBS1 TIMM10 TIMM8B TIMM9 TIMP1 TLE1 TLR1 TLR2 TLR4 TNFAIP3 TNFRSF1B TNIP1 TOR1A TUBGCP2 TUBGCP3 UNC13D UPF1 VPS35 WFS1 ZBP1

Column: DataSheet1.xlsx-ST5-Unnamed_2
Caption: Click here for additional data file
Genes (50): ABR APP ATM BCR CCL5 CD28 CEBPB CNR2 CSF1 CYLD CYSLTR1 DHX9 EDNRA EDNRB EGFR EPHA2 FN1 FPR1 GRN HDAC9 HGF HMGB1 IGF1 JAK2 LY96 LYN MAPK14 MECOM NFKB1 NFKBIA NOTCH1 NOTCH2 PIK3CG PPARG PRKCA PRKCQ PRKCZ PTAFR PTGFR PTGS2 PTPN2 RBPJ RPS6KA5 SOCS3 STAT3 TGFB1 THBS1 TLR4 TNFAIP3 TNFRSF1B

Column: DataSheet1.xlsx-ST6-Unnamed_0
Caption: Click here for additional data file
Genes (34): APP ATM CCL5 CD28 CNR2 CSF1 CYLD CYSLTR1 EDNRA EDNRB EGFR EPHA2 FN1 FPR1 HGF IGF1 JAK2 LYN MAPK14 MECOM NFKBIA NOTCH1 PIK3CG PRKCQ PRKCZ PTAFR PTGFR PTGS2 RBPJ STAT3 TGFB1 TLR4 TNFAIP3 TNFRSF1B

Column: DataSheet1.xlsx-ST7-Unnamed_1
Caption: Click here for additional data file
Genes (9): CYSLTR1 EDNRA EDNRB EGFR EPHA2 JAK2 LYN PIK3CG TLR4
